Gene lists read by software from the paper's tables and supplementary files (Rummagene). Names were converted to human gene symbols, whatever the organism studied; row order is not kept.

Genes (12): ATRX EPAS1 FH HRAS MAX MDH2 RET SDHAF2 SDHB SDHC SDHD TMEM127
Column: v1.xml-Table_1-Molecular_cluster

Paper: PMC5074086
